Paper: PMC7111146
Source: Rummagene, which extracts columns of genes from supplementary tables. Genes are given as human symbols even where the study used another organism, and not in the table's order.

Column: medscimonit-26-e920442.nxml--Gene
Caption: using the Rotor-Gene SYBR® Green PCR Kit (Qiagen). The gene-specific primers are listed in **Table 1**  Oligonucleotides used in this studyTLR-4RPLD2PLA2IL-16CXCL10IL-10GAPDH
Genes (5): TLR4 IL10 CXCL10 GAPDH PLD2
